Source: Rummagene, which extracts columns of genes from supplementary tables. Genes are given as human symbols even where the study used another organism, and not in the table's order.

Genes (8): GRIN2A, CPEB3, GRIN1, STAT3, GAPDH, GFAP, ATP1A1, GRIN2B
Column: 10020_2025_1136_MOESM1_ESM.docx-1-Antibody

Genes (8): GRIN2B, STAT3, GADD45B, CPEB3, FKBP4, GAPDH, GRIN2A, GRIN1
Column: 10020_2025_1136_MOESM1_ESM.docx-2-Gene

Genes (18): GART, ZC3H14, PBRM1, GADD45B, ASCC3, ZBTB34, PRKDC, BAZ2A, GADD45G, CHORDC1, THADA, DST, EIF5B, FKBP4, ENPP1, CPEB3, LIG3, SEC24B
Column: 10020_2025_1136_MOESM1_ESM.docx-3-Gene

Paper: PMC11852879
